Paper: PMC5774119
Gene lists read by software from the paper's tables and supplementary files (Rummagene). Names were converted to human gene symbols, whatever the organism studied; row order is not kept.

Column: 13148_2017_436_MOESM13_ESM.csv--gene_x
Caption: HCC progression (r > 0.8; r < − 0.8, p = 0) (Additional file **13**)  Differentially methylated that correlate with HCC progression in PBMC. (CSV 57 kb)
Genes (500): TXNIP, TOP3A, PNMA8B, CMTR2, MYOCD, TREH, SLC6A19, OTUD7B, PPP1R11, CCDC51, TP53, INTS12, CDKL3, TES, C10orf71, MCPH1, GFOD2, RNASEK, FOXS1, KLHL24, GJC2, CWC22, FANCF, YWHAZ, CUTA, MED11, PSD4, HIGD2B, RPL10A, IRF1, TUBA1B, PPP6R3, SAP30, CHRM2, TMEM87B, TPST1, CCDC40, SLC1A5, SHISAL1, POLR2K, MPZL3, SMAD4, ATF3, C20orf96, ZNF615, NEU2, IARS1, UBE2V1, SLC17A6, CYP26A1, CDK8, HACL2, GPR108, EMC3, DLX2, S100A16, KNOP1, SNRPC, SKIDA1, SLC5A5, EDEM2, PRSS8, HGFAC, CCDC149, DBNL, TFRC, DDHD2, NUS1, COX6B1, ZNHIT1, RAB3B, MTRF1, OR2V2, HIP1R, PEX10, ENPP2, CLPX, FLOT1, PHTF2, PPHLN1, STARD13, WDR89, BCKDHB, MSMO1, KNL1, ZNF576, HIKESHI, HSPH1, SUN1, ZNF669, ALOXE3, BRMS1L, SRP9, NACA2, INO80B, EIF2B4, NCALD, SF3A3, MLH1, GHR, M6PR, CLDND1, IGSF8, NCK2, ARTN, ZNF350, SNAPC1, NUDCD2, NRDE2, NOL7, UNG, RUNX1, MCL1, CORO1B, NEXN, GPR17, RARA, ELMOD3, VPS45, CENPF, SLC39A5, SOAT1, ANAPC7, SLC20A2, UBN1, VIM, FYTTD1, IL22, LAP3, UROC1, LY6D, PRR11, DNAJC5G, SNAP23, MAP3K7, MCFD2, TDRD3, MAFK, SLC16A1, ITGB4, SHLD1, DIDO1, ATAD2, FDXR, TAGAP, C18orf54, SREBF2, XRRA1, EIF4E2, AP4B1, BUB1, GSX2, RGS12, VPS52, ACKR3, CINP, TRIM5, ZSWIM1, C1D, SELENBP1, VPS26A, TMEM88, ANO7, GGPS1, CENPN, TMEM98, COL9A1, FXYD4, R3HCC1, PIEZO2, TMEM131, HEXIM2, MAPRE1, DNAH11, PTHLH, PTPN22, TCAIM, ALPK2, PARP3, RRP12, GLI2, TGDS, NOL12, DR1, PHOX2B, CPAP, FHL3, MITD1, USP45, MOCS1, ANKRD11, SYNCRIP, IRF2, OR10C1, EIF1AD, TMEM106A, LIN54, ZKSCAN5, SLK, CACNA1A, LPAR5, SLC25A22, CDKAL1, PRPF3, RAD17, TCF7L2, TRIM39, IGSF11, TALDO1, UBE3D, MYL12B, WDCP, NKAIN3, POLI, HSPA1B, AKAP1, ORMDL1, ITIH3, NUP62, FAH, ERCC2, C10orf105, BPNT1, FAM149B1, CCDC59, SPATS2L, TMEM167B, ZFP62, GPR160, TRPV1, EIF4A1, LDB3, NDE1, LAMB3, BLM, SLC34A3, KMT5C, NCK1, PGBD1, ATM, ZFP91, BAG6, MEX3C, RERE, BRD2, TMEM223, POLR1H, MATR3, C1QB, NUP210L, F12, MBOAT2, IMMP1L, FGF18, ZNF155, TRIM44, REEP4, CERS5, SWSAP1, WNT9B, ART4, POLRMT, NXF1, FADS6, SNRNP27, BTRC, IFT46, DALRD3, PON2, RPP21, PALB2, FUBP1, PHF11, FABP5, PABPC1L, TMED5, KIAA0586, PSMG2, PSORS1C2, PDZD2, TP53RK, SMARCA4, SP140, OSGEP, RPL27A, ATP9A, AP2B1, S100A13, VMA12, METTL15, NCAPD3, FBXO9, CDIP1, NIPAL3, NRAS, MAP4K4, PRDM14, LRRC41, LY6G6C, MIPEP, RBMS3, MADD, PITRM1, MRPS18B, WDR46, GPHA2, VAV1, POP5, TOP3B, NDUFS8, TRNP1, LARP7, CASP4, TIA1, ADK, DACT1, ZNF780B, BRD8, ALG5, ANP32E, CWF19L2, CBX4, LIN7C, ELP3, CYB561A3, SPAG5, ARAP2, AIRIM, ANAPC11, ZNF738, SLC25A12, HORMAD1, DNM2, TEP1, FAM180B, MTCL1, PROSER2, SERAC1, ZNF84, NCAPH, ERAP1, NFE2L2, EBAG9, DCAF4, ZHX2, CST7, C17orf100, CASS4, RAD51AP1, ILKAP, AMPD2, NPM3, PXT1, TLL2, MNAT1, ZNF200, STX6, ARID1A, TBCK, SPATA16, ADCY6, ZNF597, MAP3K3, SLC29A2, PDGFRA, ING4, SMUG1, BATF, UHMK1, TSPAN17, OSBPL6, ADORA2A, PTTG2, SLC71A1, MRGBP, H1-6, ORMDL2, TPM4, RBM8A, KRTAP3-2, RNF31, USP48, ELF1, ARHGAP42, SLC35F5, ITGB3BP, SLC39A11, WDR74, NREP, CDH18, HOXC11, TTI2, NUBP1, NSMCE3, RAB43, TSFM, WDR75, MED17, ST3GAL5, CELSR3, TTLL5, SMC6, MKRN2, PRKRIP1, GPR132, TEX261, ADAM17, ADGRB3, DUSP5, ADGRE3, UBE2Q1, ARID3B, ZNF211, EGFLAM, E2F7, RRS1, TICRR, GNB5, KLC4, ABHD16A, TSNAXIP1, MTRR, KIF20B, SC5D, NVL, GTF2F2, SAPCD1, LSM5, TMEM127, ANKRD35, ZNF843, DRC2, DNAJC8, PEBP1, CWF19L1, BRICD5, VPS41, PSMB3, POLR2I, TRIM4, KDM8, ZNF616, CLP1, GSK3B, WDR18, WDR88, PKIB, IPO4, ABL2, SEL1L, NABP2, SLC39A4, KIFBP, PIK3CG, KCTD10, LDHB, ARMC1, SPTB, C11orf16, BABAM1, PEMT, WBP1L, TKT, AUNIP, SLC13A3, ZHX1, CFAP206, GATA4, GNE, MOB1B, KCTD21, PCGF3, HELLS, ZUP1, EDEM3, PIK3C3, API5, ITFG2, CMTM3, RNF166, EHMT2, AMACR, USP13, MIER1, LATS2, NDUFS4, HRH3, FRA10AC1, TRAPPC2L, NUDT15, OSTC, TANC1, CYBC1, GPT, ZSCAN5A, RAB11A, ADPRM, GALC, SETBP1, NMT2
